Source: Rummagene, which extracts columns of genes from supplementary tables. Genes are given as human symbols even where the study used another organism, and not in the table's order.

Genes (375): VCAN GRK5 CXCR4 ITGA6 DEPP1 COL3A1 HLA-A FRMD4A ANGPTL4 NFIA HNRNPH1 S100A10 MYL6 AXL DRAP1 FGF7 PITPNC1 EREG SVIP PRKG1 DACH1 APOE CCBE1 MSR1 ITGBL1 TMEM14C CD99 LPAR1 WNT5A CALM1 S100A6 RPS9 MARCKS COL12A1 NPDC1 KYNU RTRAF FN1 RNF32 THBS1 ANXA5 CLMP SEMA3A GPM6B CCDC80 SH3BGRL3 SEMA3C APBB2 EDNRA ERAP1 TMEM158 MMRN1 MAML3 TSPAN15 MAP3K5 FSCN1 STMN1 IFITM2 DOCK4 CYTL1 KCTD12 CCDC102B TPM4 TWIST2 APLNR TAGLN ADAMTS2 ADAMTS12 RNASE1 NDUFA6 MT1X BCL2L14 RTL8C CXCL6 APOD IGFBP5 CLDN14 PRDX6 CCNH CXCL1 DUSP1 IL32 TTC19 SMYD3 FBXL7 MRFAP1 CHST11 SKP1 PID1 RERE MMP1 POLR2L LDB2 BMP2 MAGI2 S100A11 TBX2 RBM3 MYL12A RANBP17 PRRX1 FCGRT KRT18 FGF14 TIMP3 GIMAP1 TAGLN2 ADAM12 HSPG2 DYNC1LI2 EID1 CD93 VWF HLA-B CST3 HMGA1 TM4SF1 TXNL4A LAMA2 ELL2 GPHN RARRES1 FABP5 IL1R1 MTUS1 FKBP1A BCAP31 KLHL28 SF3B6 PLCB1 COL6A1 ASPH HMGB1 MRPL41 GPC6 NACA RPS3A TPM3 FAM43A CXCL5 LRMDA TALDO1 SERPINE1 COL8A1 EGFL7 PARD3B RPL6 S100A16 CDC42EP5 RAPH1 COX4I1 CDC14A SEMA5A SLC25A6 TGFBI TIE1 TIMP1 SH3RF3 PSMD8 HSPB1 CAVIN3 PCOLCE NDUFB1 ARHGDIB ELMO1 MYCT1 BST2 PPP1CB FTL TRAPPC9 CXCL8 FRMD4B CLEC14A MGST2 SPON2 NEK10 CCND1 PLD1 INHBA SLC2A13 PNP WLS CLEC2B RPS4Y1 PECAM1 PTPRM CAV1 CD34 DCBLD2 PSME1 NQO1 PPP1R14B FILIP1L LRRC75A COX6B1 EDF1 GAL TNFRSF12A SELENOW GNAI2 GNG11 SRP9 CFL1 CLDN5 MGP PRCP STK32B COX7B ZNF521 CSGALNACT1 RAPGEF5 COL6A2 PTMA MECOM PIM3 FABP4 RALGAPA2 RIN2 GRN MAST4 CTSK CDH5 ANGPT1 ATP5F1E ZFPM2 TM4SF18 MCPH1 RASAL2 IL7 KIF5B TPM2 ICAM2 UBL5 LMO2 MMP2 PLVAP PGF PSD3 COL1A2 CHST1 TBX3 GAB1 MAGI1 ROMO1 EYA4 PPARG PLCL1 TMEM219 PRR16 HSBP1 TBC1D22A ESD VAMP5 COL6A3 EDN1 PCNX1 ASL SPAG1 GIMAP4 EXOC4 PAPPA CARD16 AMZ1 MYL9 THY1 OMG IFITM3 VAV3 PLXNA2 ABRACL ECSCR LXN RNF111 ATP5F1B EYS COL1A1 RGCC CHSY3 MCTP1 RORA FMN1 GSTP1 RPS6 HLA-E LRRK2 PHLDA2 PLEKHG1 MT1E LMAN1 PTPRK LYVE1 PXDN ANXA2 CAVIN1 LTBP1 RND3 UCHL1 ABCA1 WNT5B HGF GDF15 ADAMTS9 APLP2 SNRPD2 GSTO1 SOD1 DOCK9 SOX18 AREG OSBPL10 ACSL4 CD44 COL4A1 PTMS PRDX5 SRP14 AGAP1 STRADB PDE4D TMLHE GK UQCRH MYO1E AP2S1 RAB13 TNFSF10 NR2F2 BRK1 C12orf75 OST4 ESAM MCAM DCN ANKUB1 TXN HOMER3 COL5A2 APLN GMDS IFI16 F3 CAPN7 GUK1 AP1S1 MAPK10 BICC1 HYAL2 ACVRL1 RAMP2 MYL12B ANO2 LGALS1 GSN RPL13A JUN KANSL1L CRIP2 CEMIP CCSER1 GIMAP7 PLXDC2 RHOB TSPO CALCRL SOX5 GJA1 SYT1 LDHB DIAPH2 IFI27 ARHGAP31 MT2A TMSB4X SDK1 ACTB
Column: 41467_2026_76448_MOESM3_ESM.csv--gene

Paper: PMC13562586
